Source: Rummagene, which extracts columns of genes from supplementary tables. Genes are given as human symbols even where the study used another organism, and not in the table's order.

Genes (190): BANP, COMT, CXCR1, TCAIM, NOTCH4, REV1, RASSF5, APOBEC3F, SLC35F4, RABEP1, COMMD1, OAS1, CCL2, EIF4G3, APOBEC3G, FCMR, DRD2, PDCD1, ARHGAP44, CD4, SLC40A1, IL16, CCR3, TLR4, IKBKE, XPO5, CPOX, DRD3, IQCJ-SCHIP1, TRIM10, MYH9, UNC5C, CXCL12, ART3, LDLRAD2, CCRL2, ZNF655, IL4, GPM6A, FER1L6, ADGRL4, CCL18, ITGB7, BANF1, MR1, PSIP1, TOMM34, GPR37, ACE, APOBEC3B, IL20, CCL4, APLF, FUT2, ITGA4, KCNS3, CX3CR1, LILRA3, NOS3, IDO2, C1orf116, DYRK3, CCNT1, MAP3K1, TRIM25, GALNT11, IL19, TGFBRAP1, RBL1, CFTR, PIP5K1C, ERCC2, LPL, HLA-DPB1, CDCA7L, CNTN5, SDC2, CD28, N4BP2, IL2, CLEC1B, DEFA4, SRGAP2, TGIF1, CD44, CDC25C, MAPKAPK3, IL15, LSP1, KCNIP4, CCL1, SP110, POLR1H, FMO3, PROX1, MAVS, SERPINA1, NCR2, DNM1, BST2, CCL3L3, HFE, NQO1, YOD1, DNM2, MX1, PPIA, TOX, PARD3B, MTHFR, CLEC7A, CTNNA2, MAPKAPK2, FYCO1, RNF39, CARD8, TLR9, BTRC, TLR2, PIGR, APOBEC3C, ACKR1, IL18RAP, CDK9, TAPBP, IL4R, CLIC5, CCR2, CCL23, EIF1AD, HSPA1L, XBP1, CISH, DOCK5, HLA-DPA1, APOBEC3H, IRF7, RIGI, RELL1, IL10, TEKT5, ELOB, CXCL1, CXCR4, CDH1, TNFRSF1B, XRCC1, IL22, BTBD9, NSMAF, SESTD1, XPO1, TRIM5, WFDC1, KLRC4-KLRK1, C19orf38, TRIM39, TBP, STAT2, PRAG1, IL24, APOBEC3D, FCGR2A, PTPN22, SLC7A11, GRIN2A, NKAIN3, CUL5, CERKL, SRRM2, IL7R, APOL1, CXCL5, ACTA2, PRKCH, ABCB1, APOE, APOBEC3A, TAF7, ELOC, TBX21, RAB6A, TNPO3, DEFA5, CIITA, EDNRA, FAM124B, RXRG, VDR, HAVCR2
Column: 2047-217X-3-18-S7.xlsx-genes-snps_1_xls-Unnamed_5
Caption: Additional file **7**  Additional file 7: Figure S5TRAX PAGE, 2 page summary or all test results for a single SNP for a study group (e.g. p-values and QASs for HIV infection, AIDS progression using categorical and survival tests, AIDS sequelae, and HAART outcomes can be viewed and compared). TRAX PAGE can be generated de novo for any SNP of interest by placing mouse tip over a significant tower/block in the HIGHWAY and selecting the TRAX PAGE option from the data window that appears (SNPs for which TRAX REPORT is available do not have separate TRAX PAGE option in data window since TRAX REPORT includes TRAX PAGE content)  Click here for file

Genes (26): APOBEC3D, IL13, CCL5, IFNG, DEFB1, APOBEC3G, KLRC4, TRIM39-RPP21, CCL3, POLR1H, RUNDC3B, CXCL10, TRIM22, DEXI, HSPG2, PROX1, IL6, ICAM1, EIF2D, CCR5, GPR15, NUP88, TMEM225B, CXCR6, ELOB, KLRK1
Column: 2047-217X-3-18-S7.xlsx-genes-snps_1_xls-Unnamed_6

Genes (23): RALGAPA2, SEMA3C, FANK1, IL18R1, PLD3, TRPM5, FAT1, EHF, ARHGEF3, LRRTM4, NXPE4, DLGAP4, UGT2B4, PARD3B, FOXP4, ADAMTSL1, IQCJ-SCHIP1, CLEC4A, RAD18, TAAR1, FCRLA, TRABD2B, RGS8
Column: 2047-217X-3-18-S8.xlsx-GWATCH_A_pval__1000_xls-Unnamed_2
Caption: Additional file **8**  Additional file 8: Figure S6Detailed 11 page TRAX REPORT of derived statistics for all the tests accomplished including tables, bar graphs, survival curves and additional parameters for each test. TRAX REPORT can be generated de novo for the SNP of interest by placing mouse tip over a significant tower/block in HIGHWAY and selecting the TRAX REPORT option from the data window that appears. TRAX REPORTs are available for 641 SNPs in 241 human genes that were genotyped to replicate the GWAS associations for Study Groups A-C (Additional file 9: Table S6)  Click here for file

Paper: PMC4220276
